Paper: PMC12329543
Source: Rummagene, which extracts columns of genes from supplementary tables. Genes are given as human symbols even where the study used another organism, and not in the table's order.

Column: main.nxml-Table_2-Protein
Genes (26): ATP11B, ATP8B1, ATP9B, ATP8B3, ATP11A, TMEM63B, PLSCR3, ATP10A, ATP8A1, ATP11C, ATP8B2, XKR8, PLSCR4, ATP8B4, ATP9A, ATP10D, ABCA1, PLSCR1, XKR9, PLSCR2, ABCA7, ATP10B, ABCG1, XKR4, XK, ATP8A2
